Source: Rummagene, which extracts columns of genes from supplementary tables. Genes are given as human symbols even where the study used another organism, and not in the table's order.

Genes (5): MAPK10, MAPKAPK2, RPS6KA1, RPS6KA3, RPS6KB1
Column: zjw1365.nxml--Cell_Line
Caption: kinases, whose substrates were significantly enriched among the regulated phosphorylation sites, could be identified (**Table III**)  Upstream Kinases. Kinases, whose substrates are significantly enriched among regulated phosphorylation sites after treatment of the respective cell line with sorafenib. q-value: local FDR, regulated substrates: all known substrates (PhosphoSitePlus) of the respective kinases that are regulatedMV4-11MAPK10MAPKAPK2RPS6KA1RPS6KA3RPS6KB1MONO-MAC-1SKM-1

Paper: PMC5500767
